Gene lists read by software from the paper's tables and supplementary files (Rummagene). Names were converted to human gene symbols, whatever the organism studied; row order is not kept.

Genes (8): ANK2, CACNA1C, CACNA2D1, CACNB2, CALM1, CALM2, CALM3, CAMK2D
Column: Table1.docx-0-AKAP9

Genes (8): CAV3, CHRM2, DES, DSC2, DSG2, DSP, FLNC, GJA1
Column: Table1.docx-0-CASQ2

Genes (8): GJC1, GLA, HCN4, JUP, KCNA5, KCND3, KCNE1, KCNE2
Column: Table1.docx-0-GJA5

Genes (8): KCNE4, KCNE5, KCNH2, KCNIP2, KCNJ2, KCNJ3, KCNJ5, KCNJ8
Column: Table1.docx-0-KCNE3

Genes (8): KCNQ1, LMNA, MYBPC3, MYH6, NKX2-5, PKP2, PRKAG2, RYR2
Column: Table1.docx-0-KCNN2

Genes (7): SCN1B, SCN2B, SCN3B, SCN4B, SCN5A, SLC4A3, SLC8A1
Column: Table1.docx-0-SCN10A

Genes (7): TBX5, TCAP, TECRL, TMEM168, TMEM43, TRDN, TRPM4
Column: Table1.docx-0-SNTA1

Paper: PMC11922858
